Paper: PMC6880646
Source: Rummagene, which extracts columns of genes from supplementary tables. Genes are given as human symbols even where the study used another organism, and not in the table's order.

Column: medscimonit-25-8722.nxml--Target_gene
Caption: for miR-652 on the 3′UTR of mRNAs. The predicted target genes are listed in **Table 2**  List of predicted target genes of miR-652ISL1TNRC6ANPTNCAPZBPRRX1KPNA1NXF1KCNN3HSD3B7KCNB1RPL28TP53UBE2IRP1-170O19.20HOXA9GGCXSLC35C2
Genes (16): CAPZB, GGCX, HOXA9, HSD3B7, ISL1, KCNB1, KCNN3, KPNA1, NPTN, NXF1, PRRX1, RPL28, SLC35H1, TNRC6A, TP53, UBE2I
